Paper: PMC2819218
Gene lists read by software from the paper's tables and supplementary files (Rummagene). Names were converted to human gene symbols, whatever the organism studied; row order is not kept.

Column: v1.xml-Table_1-Gene_name
Genes (6): RPLP0, SGK1, PLIN2, G6PC1, PCK2, TSC22D3

Column: v1.xml-Table_2-Gene_name
Genes (5): SGK1, TSC22D3, PCK2, PLIN2, G6PC1
